Gene lists read by software from the paper's tables and supplementary files (Rummagene). Names were converted to human gene symbols, whatever the organism studied; row order is not kept.

Genes (1310): MBTPS1, MRPS24, CD84, GZMB, ARHGAP11A, IL10RA, OGG1, MAP7, RBSN, NCAPG, AQP3, SELENOT, CELSR2, IGF2, ITGA3, TOMM6, PGAP4, TRPM1, SLC9B1, DNAH10, PIK3C2B, ZNF84, FKBP15, CD3G, SSB, HACD4, CACNA1C, VPS13A, SYMPK, CDH22, INTS6, NPBWR2, SPINK1, ACOT11, TNNI2, KCNJ11, TSPAN2, SLFN12L, CXorf66, NFATC2, HLA-DMB, LMNB2, ID4, NSD3, LOC102723407, SIPA1L2, BMP6, SP6, TADA2A, THEMIS, MRNIP, MCTS1, HECTD4, CDA, TMEM150C, ZNF552, CRLF1, PMM1, GPRC5C, BCAS1, OR3A1, AXIN2, TACC3, NEURL1B, KIF13B, TYMP, ZNF609, SPANXB1, GLB1L3, SLC29A1, MTMR7, PYGL, STOML3, DZIP1, RTF1, HLA-C, ICAM4, CTNND1, RHBDL1, SLC9A7, HOMER1, PCDH1, GPR45, LAG3, AGPAT4, NUPR2, CFAP95, GAREM1, SNAPC1, PRSS3, PIK3AP1, PCDHB3, GABBR2, NT5E, GAL3ST1, OR13D1, CABIN1, SLCO2B1, CTSZ, SPINK8, FDCSP, TMEM141, CD8A, ERCC6, EDN1, NET1, MED16, TUBA3C, TLR8, IFNA14, EPSTI1, MAP1LC3A, RET, GPR35, MAFK, MFRP, RNFT2, LAMTOR3, CCDC149, SGSM3, TLN2, DRC11L, PWWP2B, ETV7, HSF4, MS4A15, LAIR1, DEFB108B, FNBP1, SEC61A2, ZFYVE9, ZNF704, PIDD1, PLCB2, CASC3, PAOX, FPR3, LCP1, SLA2, ABHD15, SHISAL2B, TMEM150B, FNDC1, APBA1, TTLL10, CD207, USP21, RBM24, GPC6, TBL1XR1, AFMID, DDX60L, SLC39A8, AIRE, ABCC8, JMJD4, GALT, APOL3, HLA-DQB1, MCF2L, SOX13, FUT6, FBXO44, CEL, GABRP, DTX3L, TSPAN8, CPE, CDKL2, GAB3, CDK8, TRMT1, KPNA4, BCL7A, THBS4, MATN3, IL32, CAAP1, PLA2G3, FCER1G, IFI35, TBC1D17, TDRP, SAMSN1, ID3, POLR2M, CXCL5, C19orf33, NPDC1, PYGB, TNK1, ATP9B, SLC25A37, SHMT2, C1orf198, CAMK2D, ZBTB18, DNAJC11, CD7, TFCP2L1, MRGPRD, SORT1, EFNA3, ZNF692, NF1, CYP3A5, BRDT, ARFGEF3, ANKS3, COMP, ARID4B, FBXO2, RABEP2, COL22A1, HRNR, GHR, TTLL1, UBD, MATR3, KLF2, BICDL1, FGF9, GBP4, AQP6, SPICE1, NEGR1, RRBP1, RAPGEFL1, CELF3, BICRAL, PTGER4, RPAIN, C3AR1, RBBP8NL, NVL, LRGUK, LFNG, ODAM, TEAD2, SOX4, KLF3, DPY19L4, DIPK1B, ZDHHC19, UCP1, HSD11B2, LDLRAD4, PHRF1, GOLGA7B, IFNG, RRAD, MINDY2, SLC31A2, GPATCH3, TXNDC16, MCAM, HES6, FCGR2A, TGM2, RASSF7, PPP1R37, CCR5, ZDHHC21, LILRB5, ZNF343, PSMB9, ZCCHC17, FOSL1, FOXRED1, KPNA2, DUSP4, ASAP1, CPLX2, ARR3, VSTM4, TRIM58, RACGAP1, RWDD3, THRA, DERL1, KLK13, C1QL2, SLC18A3, DCAF12L2, BANF1, ITLN1, RPL31, ADCY6, LRATD1, FRY, PYGM, KRT6B, LDHB, HHAT, SPNS2, IFI30, CCDC179, TTC8, CHP1, TTYH3, EZH1, RCOR3, TMC4, AQP7, C2CD2L, HOXB6, URB2, KLHL38, INAFM1, GSTO1, SH2D2A, DKK2, SH2D4A, GCNT3, VKORC1, ZEB2, TRIM27, TINF2, SPMIP6, MGRN1, PLEK, SLC39A3, PPP1R35, ANKRD6, INTS8, ADAM22, BUB1, DMXL2, IGFBP7, NECTIN4, MAFB, CHRM5, IL2RA, KLHL13, FAM110B, TMEM239, PARVG, C1orf162, RALGAPA2, COL4A3, WDSUB1, CTSS, HMGA2, ZNF264, STMN2, MRS2, BTLA, IDO1, LGMN, HIF3A, CILK1, ULK2, CCR1, FOXM1, ADCY5, CCL4, TNFSF11, ASCL1, NTNG1, SLC15A3, PDCD1LG2, CHD3, IGSF23, ULK1, DNAH9, ARHGAP29, EOMES, DNAJB6, CYLD, KIF4B, AFF4, ZNF548, RHBDL2, HDAC10, SLC38A5, ADAM8, ASS1, RXRA, ACOX3, FOXK1, MEGF9, DYNC2LI1, PRDM5, ABCC5, HLA-DPB1, ZSWIM5, OR10V1, NEIL1, GRB2, GOLGA8M, PREX1, H4C14, SRGN, C11orf97, NLRC5, TSNARE1, RASAL2, GNB4, OR10A2, GNA12, KIAA1958, TP53I11, NR4A1, SGTB, ZNF213, ANKHD1-EIF4EBP3, LOC107987004, ACSL4, ESD, CCDC71L, TBC1D23, FMOD, DBP, APOBEC3G, SPSB4, NOX4, ZNF496, ZNF514, AQP9, INKA1, SECTM1, B3GNT5, LRRC23, GALM, PGM1, SLC9D1, CD69, PAGE1, STARD3NL, GRHL3, CASP5, GBP2, LIG4, RGP1, NBEAL2, PTK6, BMP2K, PBXIP1, PGC, SPANXN1, CXCR6, KAT2B, ACE, HPS1, HSD17B8, TP53I13, CPSF2, LYLDT1, TMEM116, KDM1B, SYT8, H4C16, ACY1, CD68, SAMD3, TMEM260, GPAT3, ATL1, SLC39A13, KLRD1, ZBP1, CAPN8, CNOT12, ZNF460, ANKMY1, ARMC9, APOBEC3F, PTGFRN, PKD1, KLK14, TWF2, LRRC49, EPS8L2, PROCA1, BTNL9, TFF3, HSD17B4, HMGXB3, FBXL8, HMOX1, NRXN1, STRIP2, TRIM41, MELTF, TESK1, TLE2, FPR1, CLEC7A, KRTCAP3, CRYGC, GPRIN2, HAVCR2, ZNF681, CTDSPL, NR2F2, TNFAIP2, DSC1, PRR15L, CASP1, SH2D1A, PRSS35, SUN1, WDR6, H3C3, CTSW, H2BC6, IGSF3, PNKP, U2AF1L4, VPS33B, GNG8, EME2, MAP6, CA8, MDM4, PTK7, CHCHD1, CDK5RAP1, ZNF254, ANLN, FMNL1, CD1C, GSTP1, CD38, PHGR1, GDF15, PRELP, MYO1D, CRH, MARK1, IL18R1, DYSF, LOC100652777, CLEC4D, OBSL1, SCHIP1, SOD2, GRXCR1, ZNF763, CCDC33, STAT1, SLC44A4, S100P, FUT8, IL17RE, PDCD7, UGGT2, SLC10A5, GUCA2A, DOCK10, ABCG5, PTPRT, COPS7B, ZNF33A, G0S2, CHD6, LRAT, AUTS2, GFOD2, NFIB, PIP4K2A, KLRK1, CLIP2, CFAP65, ADGRE5, LZTS2, KLHDC7B, DLX1, M6PR, PIK3R5, BIRC3, ZFHX3, ZNF385C, SLC6A13, EXOSC6, QTRT1, H2AC16, BBX, ALPK1, CD74, TCF24, TOLLIP, NCF1, SGSM1, OR52K1, LOC112268076, PSCA, SPIRE2, AXIN1, FOS, ACTL9, KIF14, PCDHGA5, SEMA4G, GZMH, MYO1H, CDCP1, CACNB3, EVI2B, PIK3C3, CD3D, WTAP, SPI1, FDFT1, HTRA4, FERMT1, CDCA3, TRAF3, LAP3, PDE8B, ALOX12B, C6orf132, SCO2, INSR, MACROH2A2, ZNF74, MYO15B, DDC, CAPN13, CD163, LOC101060341, SCNN1B, DCBLD2, LOC112268080, SERF2, MBP, CCNB2, PRF1, PCDHGC3, KLK11, NSA2, SDCBP2, SRP19, GLIS2, PLA2G10, ATAT1, XCL1, HOXD1, ARL10, MUC19, TFF1, RPS6KB1, LZTS3, PDE8A, CHMP4B, RHOBTB2, CD274, BCKDHB, HOXB3, DEPDC1, TBX21, TEX46, DCDC2B, MYCL, SOCS7, FCGR1A, ANKRD35, SOAT2, VWA7, PARP12, ARHGAP32, PDZD9, FGL2, PDZRN3, TPRX1, AKAP17A, SNAPC3, ATP5MF-PTCD1, SLC10A4, TMEM212, NEFL, COL10A1, PRCP, PPP2R1A, ISOC2, CSNK2B, TSR3, TJP3, NUDT16L1, ZNF668, NYNRIN, PTH1R, CD300E, WASHC1, C1orf116, HSPB9, LARGE2, EMC10, ZSWIM4, GRP, SLC7A7, RESF1, GPR174, ASH1L, SLC25A48, SDCBP, SND1, YTHDC2, SDC1, TNNC1, CCBE1, PSMB8, RASL11A, THBS3, LYZ, C1orf210, FHIP1B, FUZ, TNIP2, YWHAZ, GDF2, PARP9, ARHGAP1, VAMP5, NDRG2, PIAS3, ACVR2A, PHACTR3, CRYBG1, TMUB2, GATA1, TMEM59L, AGXT2, TNKS, SLC14A2, ROBO2, BMF, IFT81, HMCES, ERG, VIPR2, GPHB5, OR10AC1, SPR, ZNF24, ACTA2, CCL2, ST8SIA5, GREM2, LLGL2, CDK1, KIAA1549, SPATA31G1, LIF, KRT3, ARMC8, PHLDB1, RIN2, FBN2, PRSS1, NPM2, ERLN, FABP6, GRAMD1A, PLA2R1, ARNT2, DDX39B, ZNF219, ATM, CLP1, TMPRSS7, ABHD12B, GALNT4, CEP68, SLC35B1, MUC3A, JAM3, BATF2, SAMHD1, LGALS4, DNAH6, VPS41, OGDHL, TIMM21, PCSK7, ZNF683, KRTAP10-6, LIMS2, MS4A8, H2BC10, MAB21L2, MECOM, OR7C2, APOL6, NCKAP5, RNF149, LOC101927345, PLEKHA6, ZNF257, LIPA, PDX1, LOC100996709, SMIM22, PYHIN1, AOAH, PTPN20, PDCL, GPR22, KCNQ2, ZSCAN10, HSPB6, EGFR, SYTL2, CMKLR1, PDCD1, LOC101929937, CENPE, FAM177B, SNX10, TBC1D8, RBPJ, CFAP300, RSPH1, SNTG1, TMEM225B, CKS2, CXCL11, CACNA1D, RPS6KA4, C16orf89, MMUT, SLC27A1, TMEM244, PLEKHM2, GGTLC1, TRAPPC12, BPIFB1, CD40, DOCK3, RNF13, RXRB, SLC31A1, DHX37, SOCS1, BEX1, SCGB1A1, SHISA2, ASAH2B, FMO5, CCRL2, MYO1F, NFKBIL1, SLC25A27, OGFRL1, GUCA2B, ST6GALNAC2, NMT1, SLC9A1, BRI3BP, OR51B4, HIF1A, MLLT10, IDNK, LITAFD, BOC, KCNH8, CD55, GABBR1, SLC5A4, OR5AL1, DPYSL3, DIP2C, GJB2, EXOC8, CMTM6, THSD7B, SPATA21, TRIM51, TRPM4, SELPLG, SERINC5, CIMIP1, HNRNPL, ZNF776, CFAP299, PRG2, MAP2K7, CSAD, SH3TC1, PEX11B, CEP126, MAST4, UBR5, SIPA1L1, SPINT4, SLC26A4, PLEKHJ1, PTPRN2, NELL1, RGMA, PGAP3, MEX3B, INPP4B, HLA-DQA1, THTPA, DRAM1, RNF222, CCNK, ETS1, FYB2, HYAL1, PIGBOS1, LCA5, MAN2A2, TKTL1, SLC36A4, APOBEC3A, OR2W1, COL2A1, ANO1, TMEM185A, PEX7, CCNDBP1, SAP18, RBM34, INPP5F, IGSF6, PBOV1, NPHP1, PSME1, RNF5, LCN12, DGCR8, RAB11FIP3, SYNPR, KRT14, ZNF354C, KCNC4, SECISBP2L, SIRT2, CRY2, EFNA4, FKBP2, FAM3C, CCL8, KBTBD11, PCNX1, SCAMP4, RIN3, RRP12, C1QTNF3, POLR3D, ANKRD33, RPP21, IFI16, FBXL13, CSRNP3, COL28A1, RHBDF1, SAV1, FZD7, ASTN2, POFUT3, ZNF417, CXCL10, DGKZ, SMAD9, CCR2, PRKCQ, SMIM28, USP6, RAB12, DEXI, RNPC3, SLAMF8, CTSF, ALG5, KLHL5, BST2, MICOS10, LRCOL1, BDH1, ZNF251, SORD, MLEC, ELOVL6, ZRANB2, ITGB2, TRIM29, ITGAE, JUP, CDC42BPG, PPFIBP2, CTSB, NR1H3, BBS9, FRS3, ZNF8, PCSK1N, PTPN13, SLC35D3, SAXO2, ANKS6, CFAP44, CEACAM6, USP49, RO60, PPAT, SLC39A11, KCNMB3, FBXO6, UBE2W, NEB, CRYZ, PRDM11, SDHAF1, PRAG1, EPB41L1, PLXNB1, PSAP, PARP8, SCP2, FBXW4, TNFSF12, OFD1, CD2, ARPC1B, HUNK, MYBPC1, ODC1, ASPRV1, TMEM54, SLC24A3, MMP28, CES4A, IL15RA, BMP7, CCL18, SDC3, TFEC, CARD16, ZNF407, SCAF1, BPHL, PCDHGB1, ZNF618, CNNM2, SLC22A17, TSHZ2, ZNF358, CRIPT, CTNNB1, ANKRD20A1, IKZF3, ANO9, ATP6V1B1, COX6B1, CEP162, FAM237B, OLFM4, RNF213, SLC8A1, KCNJ9, CASP4, PAF1, DNAJA1, JRKL, H2AC4, FRAS1, CCL5, DRC8, JAK3, ALAD, APOL2, HLA-F, TAX1BP3, GIMAP5, SKIC2, OR7G1, CHRD, PGK1, ARHGEF17, CEACAM5, SH3BGRL2, ZNF124, NAV2, MBTD1, CLOCK, NR0B1, SCGB3A2, UNC13B, NPR1, MYO5C, HEY1, SACK1C, SAMD9L, TTC31, CRACR2B, KDM4B, ENTREP3, GADD45B, OR5AN1, SCARF2, ICA1, GFRA1, SETMAR, TSSK6, PFKFB2, ADH1C, NLRC3, DEGS1, TRIM77, SERPINE2, KNCN, MFSD1, MEAK7, LTBP4, TSPAN5, ILDR1, ADAMDEC1, ERICH5, XKR7, SMCO4, GUCY2D, CTSC, RALGPS1, PNMA1, TCN2, DUOX2, DGKD, GTF3C6, P2RY11, APOBEC3H, GPR65, PSMC2, ATP6V1C2, CNPPD1, CFDP1, IRF1, ZNF318, KIF2C, ZNF71, GZMA, UBE2L6, TLR4, CXCL14, CAPN12, IL37, HSPB7, C1QA, RIPK2, SOX2, CASR, GRIFIN, TIPIN, TAP1, TACR3, PAGE2B, RHBDF2, TPM1, ZFP57, TMEM140, SLC6A1, APOE, SNX6, ZSWIM7, CYBB, CNKSR3, NABP1, TMPPE, NPB, ASB13, ZNF630, MYCBP2, MSMB, HIP1R, BICDL2, MRPL54, MS4A4A, ADCYAP1, SHF, NCF2, RBM19, LCE3D, WDTC1, ATP13A5, VARS1, PYROXD2, STRN4, PGA3, B3GNT6, RUFY3, ECE2, VSIG4, NBN, ADSS2, CYBA, GATD1, CDX2, TYROBP, AMY2B, PLOD2, NFATC4, ATP5PD, ABLIM1, WTIP, IGSF21, DOCK1, RRAGC, CD8B, PARP14, GBP1, XRN1, C8orf89, SLAMF7, MCPH1, SFRP1, MICB, TRIM23, MATCAP1, DRC5, ATG7, TOR1AIP1, OR6J1, TRHR, WARS1, CLDN7, SGF29, DDB2, GDNF, SCG2, BEX2, TNP2, TMEM248, ADAMTSL3, KLC4, TMEM80, AFAP1L1, INPPL1, VIL1, IRF6, HNRNPH1, LCP2, SOX6, SEC61G, CDK10, CACFD1, KBTBD7, SRP72, FZD4, P2RY13, TMEM213, CORO1C, NAA11, LPL, PSMA4, B2M, SLC15A1, CSRP1, TMEM183A, SLC4A11, CFAP276, FASLG, CALCOCO2, PLA2G7, BMAL2, CXCL9, OSBPL5, NLGN3, LMF1, MAGI1, BCL2, SCGB1D2, ZDHHC1, DEUP1, MAPK4, INSYN1, ANGEL1, NOX5, HMGA1, SSH3, SERPING1, CSNK1E, CFHR3, ZNF711, GSTM4, PRICKLE4, C1QC, MYT1, TNFRSF1B, KRT16, RAP1GAP, LAMP2, CTSV, OR1G1, DNM3, KLK12, RNF152, ELF3, CALHM6, KCNH6, GTF2IRD2, ADAP2, GIMAP4, MYBPC3, GGT6, HMG20B, CD86, OVOL2, TTPA, ZNF875, KRTAP5-11, FGF5, GBP5, PROC, TARP, TFEB, KPRP, SPATA31F1, CDKL3
Column: 41392_2026_2980_MOESM2_ESM.xlsx-Table_S4-Symbol

Genes (674): UPK3BL2, CELA3B, CTAG1B, TIPIN, PDPK1, COPG2, VCAN, SRR, SLC34A3, EEF1G, PPIB, RAB43, RPS19, LCN9, RACK1, IDO1, RNPEPL1, LY6G5C, SUPT7L, C22orf15, COL6A2, EID1, KCNK4, RPL23, CD74, STMN1, PRR32, ADGRA2, FBXO24, TAS2R4, KIAA1549L, SLC25A3, HIBCH, SNTG1, CTSC, AEBP1, CDHR4, HLA-C, PTPRCAP, HAPLN3, OR10T2, RNF181, ITGAV, TRPM3, FAM90A1, SOD2, GGT5, IL1RAPL2, EVX1, PDIA3, ILDR2, CAVIN1, TPSAB1, PIGM, RNASE8, NME9, CFL1, PDIA6, RPL10A, PLOD2, PLPP5, ZNF282, SLC4A9, ZIC1, SMIM7, AMELX, GYPA, NEURL1, KRTAP5-10, DKK3, MAZ, CLDN34, NBPF11, FTSJ1, TIMP2, ZNF616, SPARC, KCNJ9, SGSM2, FN1, TTYH2, NKD2, CRYZL1, MXRA8, ORM2, TXNDC5, RPS9, COL4A1, CALML3, ATP5ME, STK24, TPM2, EYS, TMEM106A, ZNF776, TEX13A, BAHCC1, H1-5, TMEM176B, SNX30, SLC34A2, THAP10, CAMK2N1, KRT15, ZFP36L2, SYP, MT2A, HLA-DRB1, TAGLN, SLC50A1, PPP2R2B, DHRS3, BST2, ACTN1, DEFB103A, EXOSC5, SFTPB, DTYMK, TNC, PHETA1, LGALS7B, IGFBP3, ZNF845, ZNF784, ANXA2, SHC1, APP, GPR173, SPINK1, LAP3, RPS6, ATP5MC2, BRS3, COPS9, NPLOC4, ZNF587, DDIT4, ASPH, FLRT3, OTOR, GSTP1, HLA-DQA1, MAGEA4, ARLN, COL5A1, CNN3, IGFL2, TMEM25, SLX1A, ZYX, PRMT8, UBQLNL, PRKCG, PPP4R3C, TAS1R3, PHF21A, LUM, AMZ1, COL1A2, OR8K5, ZNF716, BHMT2, TM2D2, FAM43B, CCNL1, CYP4Z1, OR2A7, POLD4, KRT14, BGN, PFDN5, HAUS5, VTN, ARHGEF37, PNPT1, TMEM125, TSPAN32, GLMP, KRT5, C1S, CIRBP, RETN, COX7C, NICN1, B3GNT4, E2F6, XAGE1A, H4C8, FSTL3, OR2B3, WNK3, CRYBG2, HSPB1, TAS2R38, ZNF222, VIM, H1-2, RPL41, KRTAP12-2, HSD17B4, SPRR2G, FAM47C, DCN, RPS21, IGFBP7, RARRES2, ZNF714, RPL37A, ROGDI, DRD4, FAU, MMP2, MPP2, ZNF723, MYH9, KRTAP12-3, KRTAP2-3, RAC3, NXF2, OR2AT4, SPANXC, NT5DC4, ATP5MG, KCNK13, CYP3A7, ZDHHC11, GLRX5, ZNF320, PDCD2, CCL3, ENG, GLYATL1, RRM2B, ADAM32, CDC42EP1, ZNF625, FBXL8, SPMIP8, OR5A1, TAP1, NRG3, LTBP1, RNF212, SSR4, BMERB1, ASDURF, AEN, IL32, COX8A, RPL30, SUPT20HL1, XAF1, RPLP0, NARS2, SP7, CST3, CXCL12, RSAD2, SERPING1, SPNS3, HTRA3, CCDC50, ZCCHC10, MMP9, FAIM2, F3, QSER1, BARX2, LMNA, CAPN5, OR4S1, APOC3, HLA-F, SGCA, WNT8A, TMX3, GPR4, HCRT, PXN, CLSPN, NXNL1, H3C2, MZT2B, AMPD2, MTBP, SERPINH1, RRBP1, MESP1, KLK8, TNFSF14, GPX1, PTCRA, NDUFB6, MMP14, SLC38A8, KISS1R, SLC6A8, NOP9, SCARA5, SERPINE2, HTRA1, FGA, WDR55, ZCCHC2, IFITM1, H2AC16, OR2A5, INSYN2B, GSTA2, MRGPRD, DEFB4B, NECAB2, RAB39B, GLIS2, ZNF417, DENND5B, PLP2, PRKX, SKIDA1, MOB1A, PTK6, OSCP1, MYCBPAP, TRIM74, ID1, LGALS3BP, KCNK1, PHAX, PRAMEF2, GALNTL5, CLEC12B, STAT2, XRCC2, PAGE3, PPFIA2, KDM4B, CBFB, KRT6A, PAQR4, GAD2, PCBD2, C19orf53, ZNF354A, SUMO4, ACTRT1, COL3A1, UPK3BL1, RPL37, MYEF2, UQCRQ, STX1B, DOK7, TNFRSF18, TWIST1, POSTN, SYT2, KDELR1, HCFC2, IGFBP4, SOX4, NT5DC2, H2BC4, PML, IL36RN, IFT25, ZNF264, SUMO2, RPS11, RASA4, KCTD21, FIRRM, PAX7, NKX1-2, GPHB5, AP3B2, HDC, NEUROG3, SRSF2, IGLON5, LRP1, TMEM63C, RPLP1, CERCAM, PRKRA, ANGPTL2, GP9, DEFB104A, CYP4X1, RPS25, IGFBP5, RPL36, LCE2D, TDP1, HLA-DRA, PFN1, DUSP22, FMOD, UBQLN3, TDRD9, OR4N5, ULBP1, SOCS1, MZT2A, CXorf66, S100A4, KCNC3, CRKL, HNRNPA2B1, SPATA46, ARPC2, COL5A2, RPL24, ACTR3, CACNG6, SF3B5, COL1A1, SPDYE2, CD46, SYT16, OPTN, TBC1D13, MYO1B, MCRIP2, ROPN1L, EIF4A2, IL20, SLC35F3, MID2, SERPINF1, HTR3B, C1QL2, ADAM15, GPNMB, PPP1R26, USP18, CLEC10A, MACROH2A1, CLSTN1, ANKRD20A1, SFRP2, CIITA, NKRF, GPR174, ANTXR1, SLC22A23, FOXO4, PTPRO, KRT35, C1orf116, OR51B4, NUCKS1, ZNF219, NECAB3, PTH1R, KRTAP10-9, PRR22, GPRC6A, SARAF, POLR2J3, SAMD10, MRC2, H2AZ1, ZNF705B, SPANXA2, LINGO1, HLA-B, NNMT, SMIM10L1, BDKRB2, CIMAP1B, KRTAP9-4, HLA-DMA, CTBP1, TMCC2, ZNF444, DCUN1D4, ADAM9, NFKBID, CCDC184, H2BC12L, TMEM106C, TAPBP, ZNF117, HLA-A, PTPN4, RPL22, BMP15, RPL11, BROX, ERGIC1, OR4E1, CD99, NUP62CL, NEDD4L, FAM89B, HBS1L, RSF1, FGL2, FGF13, EPHB1, GNG5, GABARAPL2, H4C16, HNRNPA0, S100A2, CTNND2, SPDYE5, TTC19, FERD3L, COL4A2, FLNA, RPS29, SLC66A1, COX6A2, FAM47E, CAV1, NDUFV1, SDHA, NCK2, GPRC5C, HOXB4, ARMH4, ABLIM1, RBM41, CDH6, HLA-DPA1, H2AC6, TAGLN2, RC3H2, GFM2, SH3BGRL3, GOLGA7B, CCDC85B, HLA-E, PRR23D2, ZNF251, MCRIP1, CYP2C19, POLR3H, RPS17, H3C10, MGAM2, LAD1, FAM163A, SLC36A1, OR8B12, KRT16, TUB, CYBA, GUCY2F, DTD2, ATP10A, RPS16, PKM, H4C12, SLC52A3, CLEC17A, EVL, CBLC, ISM2, SSTR4, DCX, FBLN2, HLA-DQB1, ADRB1, S100A6, SLC6A3, AKR7L, IRF8, SF3B1, KRTAP5-8, CCDC71L, PDE5A, NOTUM, KLRC2, PABPC1, H4C15, CCL21, EIF3C, TXNL4A, GNG11, KCNA10, KANK3, PTMS, ZC3H12D, DEFB105A, CENPB, OR6C1, DRC4, MMP1, ZNF573, ZNF595, RNF10, NPM1, B2M, MLKL, C4orf46, CRABP2, GSG1L, GCLC, TWIST2, COX4I1, NT5M, ATP5F1A, CHMP3, TSC22D1, TGIF2, COL15A1, GDF1, GJC2, ZMYND11, ITM2B, TCF23, IGSF9B, PAGE5, OR5V1, TNS4, SULT1A4, NAP1L4, PCBP1, CXCL14, LDB3, P2RY4, TMSB10, ACSM5, CSRNP1, LGALS1, PRAC1, NHS, LIPG, MLST8, LILRA3, C1QC, ZNF33A, MAGEB2, LEUTX, OR5D16, CYB5R3, CAMKK2, ARHGAP23, POLR2J2, DIAPH2, DCAF8L2, TPM1, ISOC1, HDLBP, H2AC19, KRTAP21-1, RPL28, TMSB4X, MARCKS, HNRNPDL, STAT1, SFN, ZNF763, NHSL1, RNF113A, MIF, SLC6A7, BTNL3, UPP2, MICU3, TBC1D17, KRTAP7-1, SHISA5, OR2T35, KRTAP13-3, MAF, OR51A2, KCNE1, TCEAL2, H3-3B, BEGAIN, TPTE
Column: 41392_2026_2980_MOESM2_ESM.xlsx-Table_S5-Symbol

Genes (602): TNFSF10, WSCD1, CDK2AP1, C1QL2, KDELR1, OR2B11, FBLN2, TMEM255B, FLNA, EIF4EBP1, TCF21, SLC6A8, SPANXA2, SOD2, ADAM2, MRGPRD, NOAZFP, RAPSN, RAC3, NRARP, ANKRD20A1, H4C15, OR4L1, AP2A1, PPIB, LSM1, SNRPD3, CAPN1, GSDMB, EMC10, DMRT2, SH3BGRL3, TCEAL2, KCNE1, SLC36A4, RGS3, PLP2, PRKRIP1, ENOX2, NXF2, OR2A7, PLPP4, GSTP1, SPARC, KCNK4, CCK, CDH22, GYPC, HOXB3, PLPBP, NOTUM, GPAT2, THAP1, DRD4, ARL2, ITGB1, CTR9, GABRA1, COX6A1, MCRIP2, SUMO2, EYA4, DRAP1, S100A11, KLK2, SP7, PSEN1, GOLGA7B, STAMBPL1, TTC19, SFN, SSNA1, RPS19, MT2A, PLIN5, NYAP1, TGIF1, ANXA1, RAPGEF6, SUPT7L, JARID2, MARCKS, FAM24B, KRT14, ATRX, SPDEF, MED10, TP53BP1, RNF181, ORM2, BCLAF1, BRD4, DIABLO, PXK, S1PR2, ELOB, ARHGAP23, PKNOX2, SLC6A2, OSGEP, PRDX1, CLDN1, SLC2A1, SYT2, ZNF805, STAMBP, BMP8B, RPL8, VNN2, CLEC10A, PLAT, SKP1, NDUFV2, MAPKAPK2, CBLC, RPLP1, CALML5, DEFA4, MZT2B, VCF2, PRR7, AKR7L, PRR32, PCBP1, RRBP1, IGFBP7, TNFRSF12A, UBXN4, AAMP, H2BC11, IDO2, COL6A2, MATK, SKIL, PPDPF, ASH2L, CAMK2N1, ABI3, SRI, FAM90A1, VPS28, CNOT9, RPL30, COL4A1, RPL10A, KRT16, SEPTIN9, H3C2, KRTAP20-3, PPP1R26, KCNK6, STAR, CSTA, GNG5, H4C13, SNX2, ARHGEF35, RPS25, PABPC1, RASA4, ATP5F1E, AK2, FLYWCH2, PHYH, RPL11, VIPR2, TMEM106C, COX6A2, CYP4Z1, MYL6, RSF1, ZNF845, TRIM74, CES4A, TIPIN, OLFML3, INTU, SLC20A2, KDELR2, H2AC13, BGN, TAAR1, HNRNPU, HLA-DRB1, PDE7B, EIF4A1, TP53I3, CAPN2, ADAM15, ENO1, SGK1, EIF4G1, CHI3L1, SLC18B1, HLA-A, H2AZ1, DEFA1B, ROGDI, PLEKHA2, CNBP, SPAG11A, SLC50A1, IDO1, ZNF714, SLC33A1, MTFR2, LMNA, HMGA1, SYT3, REM2, FAU, TLR8, GPR4, RRP8, PMM2, MMP2, RPS29, HSP90AB1, HLA-DMB, LZTR1, TPI1, CT47B1, GMPS, POLR2J2, FKBP2, C4orf46, H3-3B, BMERB1, HNRNPDL, PARVA, RIN2, PLEC, PRAC1, RPS2, MAF, HLA-DRA, AHI1, CD74, H2BC4, ITGAV, H2AC6, PACC1, SRSF2, CDK16, NLRP1, ZMIZ2, OR52D1, ARL17B, PSMD8, GOLGA7, CCL3, GOSR2, ELOA, SCPEP1, TKT, SPANXA1, AEBP1, FOS, APBA3, ASPNAT, COL5A1, OR51M1, IGFBP2, ENHO, ZNF335, CYP4F3, VDAC3, FGF2, SLC34A3, CDR2L, OGFRL1, RARRES2, HLA-B, DLGAP3, ARPC2, DBI, SLC5A10, PRAMEF8, RPS23, TRIP12, AGBL5, PLPP5, GSG1L, HDGF, CCNO, H2AC19, STYK1, LGALS1, HNRNPAB, H4C12, SLC2A3, GTF2IRD2B, XAGE1A, RPL24, FAM81B, PDIA4, ZKSCAN2, TMA7, RPS20, E2F6, C8orf74, XRCC2, NMUR1, TNIP1, PORCN, COL1A2, STX1B, WNT8A, UPK3BL2, AKR1C1, MRPS34, ITGA6, CCND1, CXCL14, SYTL1, AP2M1, SUB1, ZNF117, B4GALT7, H1-5, FHIP1B, HTRA4, CDC42EP3, TAPBP, RTF2, IGSF6, PPIAL4A, H1-10, MEMO1, SCYL3, DUOX1, OR56A1, RPS15, PDCD2, ALDOA, PTGER3, SLC25A20, ZNF776, COL4A2, TEDC1, CACNG6, MYL12B, COX6C, SELENOH, PPP1CB, NBPF11, GLIS2, HMGB2, AMH, ULBP1, KRT37, P2RY12, ACOT6, STK24, OR52N5, SOX4, STXBP5, DOK7, PTPRR, AEN, CTSB, ZFP36L2, FAM89B, ZNF703, PGC, LRRC15, RPS7, CHIC1, PRMT8, PFN1, KAT6A, ALDH8A1, TMSB10, HSPB7, ANXA8, RNF222, PTMA, ACTR10, CCR1, TAGLN2, TSPAN19, S100A2, MUC5AC, CD40LG, PDIA3, PKM, KRTAP13-3, ARPC1B, ATP5ME, PPIA, RPL41, KLHDC8B, GDF1, PRKX, NPB, DEGS2, PLK3, TTYH2, FUS, TACC1, COL3A1, LGALS3BP, C1S, KRTAP12-3, MIF, EIF5A, S100A10, MYO1F, H3C8, SPDYE2, GFM2, SAMD10, PERP, DEFB4B, NUCKS1, RPL22, CDC20, ANLN, REX1BD, LDB3, ANKLE2, RASSF8, HLA-E, CD164L2, EIF3K, RPL37, RBM8A, DHRS1, KCNK2, TMX1, SPANXC, RASGRF2, KRT5, OR5L1, ART1, H1-2, PPP4R2, COL5A2, THEM6, COL1A1, ZNF625, TUBA1C, CCDC184, H4C2, UNC5A, SLC36A1, PRAMEF10, SF3B5, CCSAP, PAK2, PYCARD, APP, SSR4, RPL28, RPS16, TEX28, ERGIC1, FAM13B, OR5V1, DBNL, JUNB, GIT2, GUCY2F, TTC34, NPAP1, COX8A, MOB3B, KRT6A, RCC2, SSTR4, RAP2B, CCL24, PDIA6, OR51B2, SDHA, MAMSTR, SOS2, RPLP0, LGALS7B, VEGFD, ATP5MC2, NINJ1, PRPF40A, PAFAH1B2, PSMG3, OPTN, KRTAP12-2, FTH1, CELA2A, OR5A1, LY6D, FXYD3, ZNF705B, PHF11, TK1, IGFBP4, GPR141, ADIRF, ZNF587, HDLBP, SLC66A1, ACTMAP, GMCL1, RPS12, NECAB2, H4C5, USP18, POLR2J3, CCDC85B, CD79B, HMGN3, PGK1, PRR22, HLA-DQB1, MAZ, KRTAP5-8, PTK6, CYCS, PHAX, LAT, NXNL1, PI3, POLB, NAA15, NPM1, MYBPHL, VEZF1, AP3M2, UQCRHL, OR2A4, ZNF723, TCIM, ZNF417, SLC22A23, HBS1L, DDHD2, ACTR5, ZNF616, EEF2KMT, CFL1, GPX1, ZIC3, IFI27L1, PRKAR1A, ASPH, TBPL1, RPL37A, DTD2, GPNMB, RDM1, TSPY1, CHRFAM7A, ID1, STOML1, CPLX2, MMD, GJC2, RPS21, RPS17, TM2D2, UPK3BL1, TMEM171, CD9, MACROH2A1, PLA2G3, QSER1, ATP6V1B2, CER1, CAND2, TMSB4X, FGFR4, ZNF320, METTL17, GINS4, KCNK9, SOCS1, NPR2, BEX3, H2BC12L, PERM1, SLC6A3, NR2C2, RPL35A, TOMM5, COPS9, LETM2, MMP14, TMX3, ESPN, HSPB1, MYH9, SLC52A3, VIM, PEAK3, ARFGAP2, C1orf116, IL32, MDK, NSD3, S100A6, SERPING1, OR6C74
Column: 41392_2026_2980_MOESM2_ESM.xlsx-Table_S6-Symbol

Paper: PMC13723571
